Paper: PMC11414395
Source: Rummagene, which extracts columns of genes from supplementary tables. Genes are given as human symbols even where the study used another organism, and not in the table's order.

Column: ijbsv20p4908s1.pdf-0-Antibody
Genes (6): GAPDH, METTL3, MYH7, NPPA, OTUD1, YTHDF1
